Source: Rummagene, which extracts columns of genes from supplementary tables. Genes are given as human symbols even where the study used another organism, and not in the table's order.

Genes (16): SMAD7, VCX3A, FBXO2, CPNE4, AIDA, ACADVL, VEGFA, STARD10, H1-5, TGM1, NUCLEOLIN, SLC7A6OS, CPNE2, YARS1, ANAPC15, ANKRD22
Column: 41423_2025_1258_MOESM1_ESM.docx-2-Abbreviation

Paper: PMC11955531
